Paper: PMC5399277
Gene lists read by software from the paper's tables and supplementary files (Rummagene). Names were converted to human gene symbols, whatever the organism studied; row order is not kept.

Column: fgene-08-00051.nxml--Gene
Caption: In the original article, there was a mistake in Table **S1**  CpGs used in the 8 CpG DmAM, the nearby genes, and the primers and probes used to analyze themEDARADDCENTG2CDK20HSD3B7ASPAITGA2BCSNK1DFUT3
Genes (8): AGAP1 ASPA CDK20 CSNK1D EDARADD FUT3 HSD3B7 ITGA2B
